Source: Rummagene, which extracts columns of genes from supplementary tables. Genes are given as human symbols even where the study used another organism, and not in the table's order.

Genes (5): FGFR3, TACC3, NELFA, NSD2, LETM1
Column: nihms837008.nxml--Gene
Caption: may demonstrate a novel functional relationship based on neural crest cell motility in WHS (**Table 1**)  WHS candidate genes. For each gene, the potentially WHS-related functions of its protein product are summarized, and relevant references detailing genetic, biochemical, and clinical data related to the gene are listedTACC3FGFR3LETM1WHSC1WHSC2

Paper: PMC5193094
